Source: Rummagene, which extracts columns of genes from supplementary tables. Genes are given as human symbols even where the study used another organism, and not in the table's order.

Genes (11): CAT, DECR1, HMOX1, MPO, MTHFR, NQO1, PARP1, PON1, SOD2, TXNRD2, UCP2
Column: CHAMC-14-23.nxml--Unnamed_1
Caption: **1**  Oxidative stress systems and genes implicated in THE pathogenesis of CAD in T2DMCYBANOS3GCLMHpSOD1

Genes (5): MTHFR, NOS3, NQO1, PON1, UCP2
Column: CHAMC-14-23.nxml--Unnamed_3
Caption: **1**  Oxidative stress systems and genes implicated in THE pathogenesis of CAD in T2DMCYBANOS3GCLMHpSOD1

Paper: PMC5425652
